Paper: PMC10147683
Source: Rummagene, which extracts columns of genes from supplementary tables. Genes are given as human symbols even where the study used another organism, and not in the table's order.

Column: 41467_2023_38132_MOESM12_ESM.xlsx-Fig_6-Unnamed_1; 41467_2023_38132_MOESM6_ESM.xlsx-Supplementary_Table_3_venn_2s-Unnamed_0
Caption: a 1.5-fold reduction in activation. By overlapping these two gene sets, we arrived at **4**  Supplementary Data 4
Genes (41): CPEB3, ACHE, CTSC, ACSS3, MYO18A, ARHGAP18, SFT2D2, NR4A2, GATA6, SERPINI1, COL9A3, NR4A1, CITED2, ZBTB20, NCKAP5L, EFEMP2, VGF, KAT2B, CD55, DST, STXBP5, MDGA1, TSC22D1, DUSP6, MDGA2, ID2, ADGRG6, NPAS3, LRP10, EFNB2, DNAJB5, RASGEF1B, ATP1A1, HERC5, SIRT4, NR3C2, LMNTD2, CA8, DSC2, CCN1, CCDC50

Column: 41467_2023_38132_MOESM12_ESM.xlsx-Supp_Fig_2-Unnamed_1
Genes (6): MYEOV, CX3CL1, ITGA11, DUSP6, IL6, COL6A3

Column: 41467_2023_38132_MOESM5_ESM.xlsx-RawData-Gene_Symbol
Caption: change ≥ 0.5; adj. p-value < 0.05 (Supplementary Fig. 6b, c and Supplementary Data **3**)  Supplementary Data 3
Genes (550): RNMT, EDC4, SPECC1, CFL1, CCAR1, DDX5, REV1, RPS19, HTATSF1, MYLK3, SPTAN1, GRPEL1, ZNF687, IGLL5, SRSF7, HIBADH, H1-4, ALDOA, RPL18A, DDX1, NXF1, POLR2D, KPNA2, PPIA, GMFB, RBBP6, PHC3, FEN1, AP2B1, SUPT16H, PPA2, WDHD1, INTS1, ADNP, MCM2, CSE1L, PRP4K, PCNA, RPL31, U2AF2, BCLAF1, UBA1, KRT1, CPSF6, LUC7L2, PRDX1, DDX23, UBA52, KRT15, PRPF40A, PPP2CB, COX5A, HNRNPH3, PCBP2, ACSS3, STOML2, ALB, ESD, CASP14, EIF5AL1, KHDRBS1, EEF2, SHMT2, KRT78, YWHAH, INTS15, GMPS, KRT10, HSP90AB1, ILF3, KRT6B, PUF60, SOX9, CTBP2, ARHGDIA, KRT3, ISG15, RPS15A, DHX15, RBBP7, FABP5, AOC3, PTBP1, RBM4B, INTS3, PLEC, C1QBP, PDIA6, PRPF19, CSTF2, LSM5, POLR2I, MYH11, CSDE1, SERPINB12, RPL7, YWHAQ, LMNA, RPN2, CSTF3, MATR3, KRT73, POLR2A, S100A9, PFN1, GNPNAT1, RPS16, PAPSS1, SRSF5, RPS12, SREK1IP1, HNRNPC, RPS3, SRRM2, CBX5, PPID, NUCKS1, AKAP8, ERH, PAF1, RPL32, RBM12B, HNRNPD, SET, HNRNPH1, RPS7, SF1, PCBP1, EIF4E, U2SURP, CTBP1, KRT5, HNRNPL, RPL3, ECH1, ACTL6A, ETFB, TKT, ACTB, SUB1, TFAM, NBN, KRT80, MAGOH, PHF2, SFPQ, ACSF2, LCK, ADAR, DIS3, PSMB3, PKM, RPL5, DNAJA1, MAPK1, ISCU, PPHLN1, DCAF7, HNRNPA3, HMGN2, HMGB1, SAFB, HNRNPAB, SSRP1, SUPT5H, PTBP2, ETFA, ACTN1, SRSF1, UTP18, HNRNPU, CLTC, STAU1, USP9Y, SSB, DECR1, VDAC3, GTF2I, MTHFD2, LDHA, SYNCRIP, PTMA, ERCC3, BCKDHB, YBX1, RPL8, PPA1, PGK1, SPRR2D, HNRNPA1, ABHD10, TUBB3, PRDX3, ANP32A, PRPF8, YWHAG, SBSN, ATP5IF1, HNRNPF, XPOT, ADK, POLR2H, KAT8, SRRM1, TFAP2A, YWHAE, FBL, SNAI2, RNH1, NCBP2, TLK2, LYZ, ALYREF, RPL23A, DHX9, CSNK2B, ARF3, KRT14, PMPCB, HSPA5, TBCB, SNRNP70, RPL10A, INTS4, BPTF, INTS10, FKBP15, SART1, KRT77, PURA, HADHB, CAPZB, ACTA1, S100A7, WNK1, TUFM, CCT7, KARS1, MAP3K15, DNAJA2, TOP2A, SMU1, HSD17B10, SSBP1, PGAM5, CDC5L, KPNB1, EIF4A1, POLR2E, PYCR1, GTF3C4, RAB35, TRIM33, ENO2, SNRPF, BUB3, RBM25, NPM1, CPNE1, PRORP, KHSRP, MDH2, CTCFL, SNRNP200, RBMX, VCP, RPL6, RFC1, KRT9, LRRC59, DSC1, KRT6A, TXN, CANX, STARD10, RPL15, TRMT1L, IDH2, KRT8, JUP, RUVBL2, SMARCC2, HRNR, HNRNPK, CFDP1, PFDN5, LRPPRC, GRB2, GAPDH, LUC7L3, PPIF, HSPA4L, KRT18, POLR2G, LUC7L, DDX24, NOP58, NHERF1, SRSF9, DNAJB1, RPL27A, KRT85, TXNL1, CTSD, DDX3X, PPP1R11, AGTPBP1, SF3B1, USP39, TPI1, PABPN1, NUDT21, INTS6, CIRBP, TAF15, MOGS, UBA2, S100A11, PLRG1, PMPCA, SLK, GET3, DDX17, PPP1CA, HADHA, CSRP1, GLRX5, TBL3, CAT, RPS6, RPL23, POLD3, PFDN4, HNRNPA0, DLD, ELAVL1, THRAP3, RUVBL1, EFTUD2, DARS2, TRAP1, EIF4A3, H2AC20, SLC25A6, FUS, SMC1A, RBM15, KRT31, HSPA9, BTF3, TPM3, FKBP4, ANXA2, XPA, PHPT1, VCL, UQCRC2, TOP2B, MIF, FASN, C11orf58, YWHAB, ATP5PO, DDX39A, ENO3, PIP, ATP5F1A, PCIF1, SAFB2, RECQL5, RPS28, ACO2, TCERG1, FAHD1, CP, YWHAZ, MYL6, TUBA4B, RPS3A, FLG, MCM7, SON, C8orf82, MCCC2, SF3B3, EIF4H, NCBP1, CDSN, EEF1A2, SRSF3, ENO1, ACOT9, DSP, KRT17, DDB1, PKHD1L1, CRABP2, CLIC1, HP, TGM3, KRT19, PSPC1, SNRPB, FLNA, ACTG1, H2BC18, GALK1, HCFC1, HSPB1, NUMA1, NME1, HNRNPA2B1, OAT, HMGA1, RPS11, SMC3, ATP5F1B, SRSF8, SNRPD2, NDUFV1, MAP4, EIF3M, ANXA11, EEF1G, ECHS1, H1-3, XRCC5, SNRPD3, RPL21, TUBB, H2AC21, XRCC6, H1-2, GTPBP4, UBFD1, SF3A3, DLST, ACLY, NUCLEOLIN, GOT2, MACROH2A2, HDAC2, ALDH18A1, PCMT1, GPI, CNTNAP4, TSLIG3B, TMPO, RPS5, H1-5, OXCT1, DSG1, ZNF24, COX6C, NOL11, HMGN1, HSPD1, H2AZ2, DNAJA3, H1-0, GLRX3, DYNC1H1, FLG2, PDCD4, TPR, POLR2C, RPS4X, SMARCA5, COPB2, KRT2, EAPP, CS, DDX21, SUMO4, RALY, VRK1, PSMB7, MTHFD1L, ATP2A2, FTSJ3, RNF20, RAB14, MSH2, BLVRA, H2BC21, PA2G4, EIF2S1, OGDHL, HNRNPR, SNRPD1, HSP90AA1, BAZ1A, DDX39B, DCD, NONO, IBTK, SNRPE, TRA2B, ILF2, POLR2B, HSPA8, S100A13, DYNLL1, PRKDC, LGALS1, KRT16, HNRNPM, S100A6, POLR2J, RPS23, RAN, PARP1, PRDX2, MCM3, KPRP, SRSF6, FH, RPS10, TRIM28, BRD3, MTA2, MACROH2A1, MEMO1, TOP1, PHB2, ACTN4, KPLCE, TBC1D4, NOP56, RPA3, RPL28, LSM3, LMNB1, RNF113A, GPKOW, FUBP1, PRDX5, TARDBP, HSPE1, EEF1D, RPL4, CHD4, SLC25A5, PRDX6, RPL7A, SLC25A3, INTS9, FUBP3, AHNAK, ACIN1

Column: 41467_2023_38132_MOESM5_ESM.xlsx-NELFEInteractors-Unnamed_1; 41467_2023_38132_MOESM5_ESM.xlsx-NELFErewired-Unnamed_1
Caption: change ≥ 0.5; adj. p-value < 0.05 (Supplementary Fig. 6b, c and Supplementary Data **3**)  Supplementary Data 3
Genes (493): SRSF6, HNRNPD, FAHD1, HADHB, CCAR2, SF3A3, CPNE1, NUMA1, KRT6A, INTS13, LYZ, HNRNPC, NELFE, ZNF687, NELFB, CS, C1QBP, HMGN1, HSPA4L, HCFC1, HNRNPH1, BLVRA, HNRNPF, SUPT5H, PHC3, HSPA9, PHB2, EIF2S1, BUB3, DNAJA3, PCNA, HSPE1, HNRNPR, KPLCE, HNRNPAB, DLST, TUBA4B, HSPA5, ATP5F1A, SNRPB, RAN, H3C15, PCBP2, KRT17, EAPP, TAF15, MSH2, ACLY, RPL6, DHX9, CBX5, S100A6, IBTK, ETFA, KRT10, NHERF1, RAB35, DSC1, ALDH18A1, KRT85, YWHAB, SHMT2, CBX3, KRT14, LSM5, SF3B3, DDX23, SRSF10, S100A11, ILF3, RPS3, DSG1, DDX39B, POLR2E, PRP4K, AP2B1, RBM12B, SF1, CTBP2, NOP58, EFTUD2, FH, MYLK3, HSPD1, CSDE1, HDGFL2, CFDP1, AHNAK, TKT, ANP32A, PRPF40A, CIRBP, SRSF1, SNRPF, PTMA, POLR2G, NCBP1, TGM3, ALB, ATP5PO, ACTN1, NBN, ELAVL1, PKHD1L1, PPA2, SLC25A3, SEPTIN8, CRABP2, FKBP4, YWHAH, SSRP1, MAPK1, HNRNPDL, SET, ADNP, VDAC3, RNH1, RPL7A, PCBP1, TARDBP, POLR2A, MCM2, RPL31, DDX17, OGDHL, GPKOW, ENO1, H2AC20, SSB, ACTA1, RBM4B, SAFB, GTF2I, NONO, DYNLL1, RPL3, XRCC6, FUBP1, RPL23A, THRAP3, RFC1, ALYREF, GAPDH, RPS4X, H2AC21, RPS17, ANXA2, KHSRP, SFPQ, FASN, KRT8, DSP, HSPA1B, PCMT1, NOL11, POLR2J, LCK, MYL6, ATP5F1B, TBC1D4, PRDX3, CLIC1, PPIF, CP, RPN2, H1-4, FEN1, ISG15, NELFA, DNAJA1, HNRNPA2B1, MCCC2, U2AF1, DNAJA2, POLR2H, NUCKS1, JUP, UBA52, IDH2, U2SURP, PDIA6, CSRP1, S100A13, ANXA11, RPL28, PLRG1, SMARCA5, LUC7L2, TPI1, HSP90AB1, INTS11, H1-3, RPL7, ERH, EEF1G, RUVBL2, SNRPD1, TFAM, DCAF7, ATP2A2, POLR2C, RBBP7, ENO2, INTS1, RBM8A, YBX1, CTCFL, CASP14, KPNA2, KRT16, CAT, MCM7, MCM3, KPRP, RPS3A, ERMARD, HSD17B10, KRT19, HMGA1, SNRPD3, PRDX2, TLK2, ECH1, POLR2B, CDSN, KARS1, LGALS1, UQCRC2, PAF1, INTS9, VCP, KRT2, RACK1, DDX1, ACIN1, PPP1CA, EIF4A1, NUDT21, SERPINB12, ESD, PLEC, FLG, S100A9, SRSF9, GPI, KRT3, BAZ1A, ACTB, YWHAQ, GNPNAT1, ACOT9, ISCU, HMGB1, NDUFV1, POLR2D, CSE1L, PKM, RPL23, TOP2A, RPS16, BCLAF1, SRSF3, DDX21, PGK1, TUFM, TOP2B, MDH2, DDX5, NELFCD, LUC7L, PRMT1, EEF2, SYNCRIP, RPL18A, RPS11, RPL15, SLK, BRD3, ARHGDIA, PARP1, HNRNPA1, DYNC1H1, VCL, KRT15, KRT1, SRSF5, NOP56, WDHD1, SMARCC2, MAGOH, CFL1, OAT, H2AZ2, DLD, GTF3C4, IGLL5, SRRM2, LRPPRC, HSPA8, PFN1, SAFB2, COX6C, SNRPD2, KRT78, H2BC21, PRDX6, TUBA3D, H4C1, TPM3, CSTF2, TFAP2A, DARS2, RUVBL1, SF3B1, PRKDC, TSLIG3B, KRT18, RBM14, GOT2, DHX15, FUS, HNRNPA3, VRK1, SRRM1, AGTPBP1, CSNK2B, SPTAN1, PRPF19, CNTNAP4, H3C1, SNAI2, CTSD, LMNA, FABP5, PCIF1, RPS7, HADHA, GALK1, RPS28, TXN, HTATSF1, SON, ACO2, ACSS3, HMGN2, NUCLEOLIN, SSBP1, GTPBP4, MATR3, KRT80, RBM15, HNRNPK, CCAR1, TRA2B, REV1, SREK1IP1, TRIR, PA2G4, FUBP3, PPP2CB, HSPB1, PTBP1, PSPC1, TUBB, TXNL1, GRPEL1, INTS14, SOX9, KRT6B, LUC7L3, CMTR1, PAPSS1, TRAP1, PRPF8, ILF2, KRT5, RPL4, TOP1, DCD, LMNB1, COPB2, RPL32, PRDX1, RPL8, MACROH2A1, ACTN4, LRRC59, RPS15A, RBMX, PDCD4, SRSF8, PPHLN1, BOLA2, FTSJ3, HNRNPM, ACTG1, TUBB3, SUB1, RTRAF, MIF, WNK1, MAP3K15, FLNA, EEF1A2, ECHS1, SMC1A, H1-5, NPM1, TRIM28, RPS6, YWHAE, SBSN, HDAC2, ADAR, H1-2, SART1, KRT9, MTA2, PUF60, KHDRBS1, LDHA, HSP90AA1, YWHAZ, HNRNPU, H1-0, MTHFD2, PGAM5, PPID, CANX, STAU1, SNRNP70, ENO3, RALY, PNN, RECQL5, PFDN4, EIF4A3, SEPTIN9, FLG2, CLTC, SUMO4, SPECC1, COX5A, ADK, CHD4, PHF2, ELOA, ATP5IF1, RPS12, NME1, NCBP2, STARD10, TMPO, AOC3, HP, YWHAG, HNRNPA0, HNRNPH3, ARF3, MYH11, DECR1, DDX3X, GMPS, SNRPE, U2AF2, PTBP2, ALDOA, RPS23, KRT77, SUPT16H, CALM2, SMC3, SLC25A6, SRSF7, C8orf82, ETFB, RBBP6, H2BC18, HRNR, SNRNP200, SPRR2D, INTS3, HNRNPL, RPS19, OXCT1, MACROH2A2, EEF1D, XRCC5, RPL5, AKAP8, CDC5L, RPS5, PPIA

Column: 41467_2023_38132_MOESM7_ESM.xlsx-Sheet1-List_of_qPCR_primers_and_sgRNA_used_in_this_study
Caption: Total RNA was isolated using TRIzoland Direct-zol RNA miniPrep Kit (ZYMO research, R20**5**)  Supplementary Data 5
Genes (19): SOX9, MYEOV, CXCL6, PCOLCE, ECM1, KAT2B, NELFE, GAPDH, PROM1, HDAC9, FN1, CX3CL1, SNAI2, ITGA11, COL6A3, CCL5, IL6, CDH1, DUSP6
